Paper: PMC10242764
Source: Rummagene, which extracts columns of genes from supplementary tables. Genes are given as human symbols even where the study used another organism, and not in the table's order.

Column: CCHTS-26-1560_SD1.pdf-0-Unnamed_0
Caption: Supplementary material is available on the publisher’s website along with the published article.Table S1 The 21 candidate compounds within Notopterygii Rhizoma Et Radix. Table S2 The 21 candidate compounds of Notopterygii Rhizoma Et Radix. Table S3 The 452 arrhythmia-associated Homo sapiens target proteins from the CTD analysis with an inference score of ≥50. Table S4 The 194 arrhythmia-associated Homo sapiens target proteins from the GeneCards database with an inference score of ≥30. Table S5 The topological analysis of the nodes in the PPI network. Table S6 The GO functional enrichment analysis of NRR. Table S7 The GO functional enrichment analysis of the core targets in NRR. Table S8 The KEGG pathway analysis of NRR. Table S9 The KEGG pathway analysis of the core target in NRR
Genes (9): C12orf57 C2 C3 C4A C5 C6 C7 C9 SUPT20H

Column: CCHTS-26-1560_SD1.pdf-2-Unnamed_2
Genes (12): ACHE DPP4 ESR1 HSP90AA1 NCOA1 NCOA2 NOS2 PCP4 PRKACA PRSS1 PTGS1 PTGS2

Column: CCHTS-26-1560_SD1.pdf-3-Unnamed_3
Genes (19): ADRB2 AR CDK2 CHRM1 CHRM2 DPEP1 DPP4 ESR1 F2 GABRA1 HSP90AA1 KCNH2 LTA4H MAOB PIK3CG PIM1 PRKACA PTGS1 PTGS2

Column: CCHTS-26-1560_SD1.pdf-4-PTGS1
Genes (20): ADRB2 AR CDK2 CHEK1 CHRM1 CHRM2 DPEP1 DPP4 ESR1 F2 HSP90AA1 LTA4H PIK3CG PIM1 PRKACA PTGS1 PTGS2 PTPN1 RXRA SLC6A4

Column: CCHTS-26-1560_SD1.pdf-5-RXRA
Genes (23): ADRA1A ADRA1B ADRB2 BAX BCL2 CASP3 CASP8 CASP9 CHEK1 CHRM1 CHRM2 DRD1 GABRA1 GABRA5 GABRB2 GABRB3 HSP90AA1 HTR2A MAP2 PDE3A PRKACA PTPN1 SLC6A4

Column: CCHTS-26-1560_SD1.pdf-6-CHRM3
Genes (18): AR CHRM4 CHRNA2 CHRNA7 JUN KCNH2 NCOA2 NR3C2 OPRM1 PGR PIK3CG PON1 PRKCA PTGS1 PTGS2 SCN5A SLC6A4 TGFB1

Column: CCHTS-26-1560_SD1.pdf-7-PTGS2
Genes (16): ADRA1B ADRB2 CHRM1 CHRNA7 DPP4 F2 GABRA1 HSP90AA1 MAOB NR3C2 PIK3CG PRKACA PTGS2 PTPN1 RXRA SCN5A

Column: CCHTS-26-1560_SD1.pdf-8-ADRB2
Genes (16): ADRA1B AR CHRM1 CHRNA7 DPP4 F10 F2 GABRA1 HSP90AA1 KCNH2 NCOA1 PRKACA PTGS2 PTPN1 RXRA SCN5A

Column: CCHTS-26-1560_SD1.pdf-10-Gene
Genes (32): SLC22A3 SLC2A1 SLC2A3 SLC47A1 SLC47A2 SLC8A1 SOD1 SOD2 SPP1 SQLE SQSTM1 SREBF1 STAT3 TAC1 TAGLN TGFB1 TGFB2 TH TIMP1 TIMP2 TLR4 TMPRSS2 TNF TNFAIP6 TNFRSF10B TNFRSF1A TNFSF10 TP53 VCAM1 VCAN VEGFA WIPI1

Column: CCHTS-26-1560_SD1.pdf-11-SLC22A2
Genes (38): NR4A1 NT5E NUPR1 ODC1 PARP1 PENK PER1 PER2 PKLR PKM POMC PPARGC1A PPP1R15A PPP3CA PRKCB PRKCD PRKCE PRL PTGS2 PTK2 RAC1 RAMP2 RAPGEF4 RB1 RELA REN RGS2 RPS6KB1 RYR2 S100A4 S100A8 S100A9 SC5D SCD SCN5A SERPINA3 SERPINE1 SLC22A1

Column: CCHTS-26-1560_SD1.pdf-12-NR3C1
Genes (37): JUN JUNB KCNH2 KCNJ2 KCNQ1 LDLR LEP LSS MAOA MAOB MAP2 MAP2K2 MAPK1 MAPK14 MAPK3 MAPK8 MBP MKI67 MMP13 MMP2 MMP9 MPO MSMO1 MYC MYH7 NCF1 NFE2L2 NFKB1 NFKBIA NGF NOS2 NOS3 NPPA NPPB NPY NR0B2 NR1I2

Column: CCHTS-26-1560_SD1.pdf-13-INS
Genes (38): FDFT1 FGF2 FKBP1B FN1 FNDC4 FOS FOSB G6PD GABRB3 GAL GAPDH GFAP GJA1 GNAS GPX1 GRIA2 GSK3B GSTP1 HCN4 HIF1A HMGCS1 HMOX1 HOMER1 HPN HRH1 HSPA5 ICAM1 IFNG IGF1 IKBKB IL10 IL12B IL1A IL1B IL2 IL4 IL6 INHBE

Column: CCHTS-26-1560_SD1.pdf-14-FASN
Genes (38): CES2 CFLAR CHRNA4 CLU COL1A1 COL3A1 CREB1 CREM CRH CTNNB1 CTSB CTSD CXCL2 CXCL8 CYBB CYCS CYP1A1 CYP1A2 CYP2B6 CYP2C19 CYP2C9 CYP2D6 CYP2E1 CYP3A4 CYP3A5 DDIT3 DEPP1 DRD1 DRD2 DUSP1 EDN1 EDNRB EGFR EGR1 EIF2AK3 EIF4EBP1 FABP1 FAS

Column: CCHTS-26-1560_SD1.pdf-15-CEBPB
Genes (38): AP1S1 APAF1 APP ARRB2 ASAH1 ASNS ATF3 ATP1A1 ATP2A2 AVP BAD BAK1 BAX BCL2 BCL2L1 BCL2L11 BDNF BNIP3 CACNA1C CALCA CAMK2A CASP12 CASP2 CASP3 CASP7 CASP8 CASP9 CAT CAV1 CCL2 CCL3 CCL5 CCN2 CCND1 CCND3 CD36 CDK2 CDKN1A

Column: CCHTS-26-1560_SD1.pdf-16-ANXA1
Genes (36): ABCA1 ABCB1 ABCB11 ABCB4 ABCC1 ABCC2 ABCC3 ABCG2 ACACA ACE2 ACTA2 ADCY5 ADORA1 ADORA2A ADRA1B ADRA2A ADRB1 ADRB2 ADRB3 AGT AIFM1 AKT1 ALB ALDH1A1 ALDOA SOD1 SOD2 SPP1 TGFB1 TGFB2 TH TIMP1 TNF TP53 VCAM1 VEGFA

Column: CCHTS-26-1560_SD1.pdf-17-SLC22A3
Genes (38): IL10 IL1A IL1B IL4 IL6 INS JUN KCNH2 LSS MAP2K1 MAPK1 MAPK14 MAPK3 MAPK8 MMP2 MMP9 MYC MYH7 NFKB1 NFKBIA NGF NOS2 NOS3 NPPA NPPB NPY NUPR1 PENK POMC PRL PTGS2 PTK2 RAC1 RELA REN SCN5A SLC22A1 SLC22A2

Column: CCHTS-26-1560_SD1.pdf-18-IGF1
Genes (38): AVP BAX BCL2 BCL2L1 BDNF CALCA CASP3 CASP8 CASP9 CAT CCL2 CCND1 CFTR CLU COL1A1 CREB1 CRH CXCL8 CYCS CYP1A2 CYP2C9 CYP2D6 CYP3A4 DRD1 DRD2 EDN1 EGFR EGR1 FAS FOS GFAP GJA1 GSTP1 HCN4 HMOX1 HRH1 ICAM1 IFNG

Column: CCHTS-26-1560_SD1.pdf-19-ATP2A2
Genes (37): ABCB1 ABCB11 ADRA1A ADRB1 ADRB2 ADRB3 AGT AKT1 ATP1A1 NPPB NR1I2 NR3C1 NUPR1 PCNA PLAT PRKCD PRL PTGS2 RELA REN RPS6KB1 SCN5A SLC22A1 SLC22A2 SLC22A3 SLC47A1 SOD2 SPP1 SQLE TAGLN TGFB1 TNF UGT1A1 VCAM1 VCAN VEGFA VIM

Column: CCHTS-26-1560_SD1.pdf-20-NPPA
Genes (38): CXCL8 CYCS CYP1A1 CYP1A2 CYP2C9 CYP2D6 CYP3A4 EDN1 EGFR EGR1 FAS FN1 FOS G6PD GFAP GSK3B GSTP1 HCN4 HMOX1 HPCA IFNG IGF1 IL10 IL1A IL1B IL6 JUN KCNH2 MAPK1 MAPK3 MMP2 MSMO1 MYC MYH7 NFKB1 NFKBIA NOS2 NOS3

Column: CCHTS-26-1560_SD1.pdf-21-CREB1
Genes (29): ABCB1 ABCG2 ADRB1 ADRB2 ADRB3 AGT AKT1 ALDH1A1 APOE ARRB2 ASNS ATP1A1 ATP2A2 BAX BCL2 BCL2L1 BDNF CASP3 CASP7 CASP8 CASP9 CAT CAV1 CCL2 CCN2 CCND1 CDKN1A COL1A1 COL3A1

Column: CCHTS-26-1560_SD1.pdf-22-Gene_Symbol
Genes (5): CASQ2 DSP PKP2 RYR2 SCN5A

Column: CCHTS-26-1560_SD1.pdf-22-Gene_Symbol_1
Genes (5): ABCC9 AKAP9 KCNE1 MYL3 SCN1B

Column: CCHTS-26-1560_SD1.pdf-23-DSG2
Genes (36): ACE ACTC1 ACTN2 CACNA1C CALM1 CALM2 CALM3 CTNNA3 DES DSC2 DTNA FBN1 GATA4 JUP KCNE1 KCNH2 KCNQ1 LDB3 LMNA MYBPC3 MYH6 MYH7 MYL2 MYL3 NKX2-5 PRDM16 RBM20 TBX5 TECRL TGFB3 TMEM43 TNNI3 TNNT2 TPM1 TRDN TTN

Column: CCHTS-26-1560_SD1.pdf-23-KCNJ5
Genes (36): ABCC9 ACE CACNA2D1 CASQ2 CAV3 CDH2 DSC2 DSG2 DSP FBN1 GATA4 GJA5 GNAI2 JUP KCNA5 KCNE1 KCNE2 KCNH2 KCNJ2 KCNQ1 LMNA MYBPC3 MYH7 NKX2-5 NPPA PKP2 RYR2 SCN1B SCN3B SCN5A TBX5 TMEM43 TNNT2 TRDN TRPM4 TTN

Column: CCHTS-26-1560_SD1.pdf-24-ANK2
Genes (36): AKAP9 CACNA1C CALM1 CALM2 CALM3 CASQ2 CAV3 CDH2 CTNNA3 DSC2 DSG2 DSP DTNA HCN4 JUP KCNE2 KCNH2 KCNJ2 KCNJ5 KCNQ1 LMNA MYBPC3 MYH6 MYH7 NKX2-5 PKP2 PLN RYR2 SCN5A TECRL TGFB3 TMEM43 TNNT2 TPM1 TRDN TTN

Column: CCHTS-26-1560_SD1.pdf-24-SCN2B
Genes (34): ACE ACTC1 ACTN2 AKAP9 ANK2 CACNA1C CACNB2 CALM1 CALM3 CTNNA3 DES DPP6 DTNA GATA5 GATA6 HCN4 KCNJ5 LDB3 MYH6 MYL2 MYL3 MYL4 NPPB NUP155 PRDM16 PRKAG2 RBM20 SCN3B SCN4B TBX5 TECRL TGFB3 TNNI3 TPM1

Column: CCHTS-26-1560_SD1.pdf-25-LDB3
Genes (12): ACTC1 ACTN2 ANK2 CACNB2 DES GATA4 HCN4 KCNJ2 MYL2 PRKAG2 RBM20 RYR1

Column: CCHTS-26-1560_SD1.pdf-25-SNTA1
Genes (11): CACNA2D1 CALM2 CAV3 FBN1 KCNE3 KCNE5 KCNJ8 KCNQ1 NKX2-6 PITX2 PLN

Column: CCHTS-26-1560_SD1.pdf-26-name
Genes (19): ADRA1A ADRA1B ADRB2 BAX BCL2 CASP3 CASP8 CASP9 CDK2 DRD1 GABRB3 JUN KCNH2 MAOB MAP2 NOS2 PTGS2 SCN5A TGFB1
